Gene lists read by software from the paper's tables and supplementary files (Rummagene). Names were converted to human gene symbols, whatever the organism studied; row order is not kept.

Genes (12): DOCK1, SALL1, MMRN1, PDGFD, HECW2, PDZD2, PLPP3, CACNB2, CASR, FBXO31, IRX2, RAD51B
Column: pgen.1000977.s007.xls-Table_S4-Unnamed_0
Caption: genes were predicted to be causally linked with bone phenotypes (detailed phenotypes listed in **Table S4**)  Genes were predicted to be causally linked with bone phenotypes using the Likelihood-based Causality Model (LCMS).(0.02 MB XLS)  Click here for additional data file

Genes (8): CASR, CACNB2, RAD51B, HECW2, SOX6, CDH2, MMRN1, PDGFD
Column: pgen.1000977.s008.xls-Table_5-Unnamed_1
Caption: are involved in ossification, endochondrial bone formation in cartilage and calcium ion transportation, respectively (**Table S5**)  Molecular and functional characteristics of the selected candidate genes in each region reported in Table 4.(0.03 MB XLS)  Click here for additional data file

Genes (5): TNFRSF11B, RAP1A, OSBPL1A, COLEC10, TBC1D8
Column: pgen.1000977.s006.xls-Table_S3-Unnamed_1
Caption: pathways and organism processes in human and mouse, microRNA targets and gene-related human diseases (**Table S3**)  Molecular and functional characteristics of the selected candidate genes in each region reported in Table 2.(0.02 MB XLS)  Click here for additional data file

Paper: PMC2883588
